Paper: PMC12486459
Gene lists read by software from the paper's tables and supplementary files (Rummagene). Names were converted to human gene symbols, whatever the organism studied; row order is not kept.

Column: ZJOM_17_2561790.nxml-Table_2-Gene
Genes (24): ACOD1, EDN3, EFCAB10, EPHA5, FAM174C, GLIS1, H1-2, H2BC14, HELZ2, IFI44, IRF7, ISG15, MT-CO2, MT-ND3, MX1, MX2, OAS2, OASL, PELI1, RPL39, SIGLEC1, THBS1, USP18, VEGFA

Column: ZJOM_A_2561790_SM2824.xlsx-hs_2h_edge_R-Comparison_of_gene_expression_between_THP-1_cells_infected_with_P_gingivalis_cas7_and_WT_2h
Genes (244): AARD, ACKR2, ACOD1, ADGRA1, ALAS2, ALB, ALOXE3, AMHR2, ANKRD30B, ANKRD30BL, ANKRD40CL, ANKRD7, AOX1, APOA1, APOL5, AQP8, ARHGEF35, ARMC12, ASAH2B, ATF7-NPFF, ATP1B4, ATP5ME, ATRNL1, BCAS4, BICDL2, BMPR1B, C1orf167, C22orf31, C22orf39, C3orf85, CA4, CABCOCO1, CACNA1H, CALM2, CAPSL, CCBE1, CCDC74B, CCL25, CDH1, CDH18, CDKN2D, CFAP47, CHD5, CLDN10, CLEC12B, CLEC1A, CNFN, COL1A2, CPA5, CPLX4, CPO, CPT1C, CTRB1, CTXND2, CYP2F1, DCAF8L2, DCHS2, DEFB1, DHH, DLGAP2, DMRT1, DNAAF3, DUS4L-BCAP29, EDAR, EDN3, EFCAB10, EPHA5, ERN2, EVPL, EXTL1, EYA2, F9, FAM131C, FAM162B, FAM90A1, FBXW10, FKBP10, FMO1, FOXL3, FRMPD4, GABRD, GABRR3, GALNT14, GCSAM, GDAP1L1, GHSR, GLB1L2, GNAO1, GNGT2, GOLGA8S, GRK1, GSC2, H1-2, H2AC13, H2BC14, H3-4, HAPLN1, HBA1, HBA2, HBB, HCRTR2, HIGD2B, HORMAD2, HRH4, HTR2A, HTR6, IFI44, IFNB1, IGDCC3, ITLN1, ITPRID1, KCNG4, KCNJ6, KDF1, KDR, KLC3, KLRC1, KRT23, LCNL1, LHX3, LHX9, LIFR, LILRB5, LRRIQ1, LRRN4CL, LYPD1, LYPD8, MAGEB17, MAJIN, MAPK8IP2, MBLAC1, MEI4, MEIG1, METTL21C, MISP3, MMEL1, MOXD1, MRGPRX3, MRPS5, MTCL3, MTUS2, MUC20, MUCL1, NDST4, NOS2, NOTO, NPBWR1, NPFFR1, NTS, NUPR1, NUTM1, NXPH2, OASL, ONECUT3, OR5K2, OR6N1, ORM1, OVCH2, OVOL1, P2RX2, PADI6, PCDHB7, PCSK9, PEDS1-UBE2V1, PELI1, PHOX2A, PLA2G2F, PLA2G4F, PLGLB2, POU3F1, PPEF1, PRB3, PRB4, PRG2, PRKACG, PRR30, PSD2, PTCHD4, RAB34, RAB3A, RAD51AP2, RBBP8NL, RCAN1, RCVRN, RGS4, RHOV, RIPPLY3, RNF151, RPE65, RPL36A, S100B, SAMD15, SGCZ, SHH, SLC14A1, SLC25A21, SLC25A47, SLC26A3, SLC36A2, SLC6A7, SLFN14, SMCO1, SMIM43, SMIM7, SNPH, SNW1, SPEF1, SPIB, SPOCK3, SSUH2, STK32A, SULT1B1, SULT1C4, SYBU, TAS2R7, TENM2, TENT5D, TERB2, TESPA1, TEX48, THEMIS, TKTL2, TM4SF1, TMEM114, TMEM121, TMEM225B, TPBGL, TRABD2B, TRIM31, TRIML2, TRPV5, TSPAN8, TULP2, TXNDC8, UNC45B, VCX, VGLL1, VWC2, WASF3, XAGE1A, ZMAT4, ZNF599, ZNF724, ZSCAN5C

Column: ZJOM_A_2561790_SM2824.xlsx-hs_2h_edge_R-Unnamed_1
Genes (246): AARD, ACKR2, ACOD1, ADGRA1, ALAS2, ALB, ALOXE3, AMHR2, ANKRD30B, ANKRD30BL, ANKRD40CL, ANKRD7, AOX1, APOA1, APOL5, AQP8, ARHGEF35, ARMC12, ASAH2B, ATF7-NPFF, ATP1B4, ATP5ME, ATRNL1, BCAS4, BICDL2, BMPR1B, C1orf167, C22orf31, C22orf39, C3orf85, CA4, CABCOCO1, CACNA1H, CALM2, CAPSL, CCBE1, CCDC74B, CCL25, CDH1, CDH18, CDKN2D, CFAP47, CHD5, CLDN10, CLEC12B, CLEC1A, CNFN, COL1A2, CPA5, CPLX4, CPO, CPT1C, CTRB1, CTXND2, CYP2F1, DCAF8L2, DCHS2, DEFB1, DHH, DLGAP2, DMRT1, DNAAF3, DUS4L-BCAP29, EDAR, EDN3, EFCAB10, EPHA5, ERN2, EVPL, EXTL1, EYA2, F9, FAM131C, FAM162B, FAM90A1, FBXW10, FKBP10, FMO1, FOXL3, FRMPD4, GABRD, GABRR3, GALNT14, GCSAM, GDAP1L1, GHSR, GLB1L2, GNAO1, GNGT2, GOLGA8S, GRK1, GSC2, H1-2, H2AC13, H2BC14, H3-4, HAPLN1, HBA1, HBA2, HBB, HCRTR2, HIGD2B, HORMAD2, HRH4, HTR2A, HTR6, IFI44, IFNB1, IGDCC3, ITLN1, ITPRID1, KCNG4, KCNJ6, KDF1, KDR, KLC3, KLRC1, KRT23, LCNL1, LHX3, LHX9, LIFR, LILRB5, LRRIQ1, LRRN4CL, LYPD1, LYPD8, MAGEB17, MAJIN, MAPK8IP2, MBLAC1, MEI4, MEIG1, METTL21C, MISP3, MMEL1, MOXD1, MRGPRX3, MRPS5, MT-CO2, MT-ND3, MTCL3, MTUS2, MUC20, MUCL1, NDST4, NOS2, NOTO, NPBWR1, NPFFR1, NTS, NUPR1, NUTM1, NXPH2, OASL, ONECUT3, OR5K2, OR6N1, ORM1, OVCH2, OVOL1, P2RX2, PADI6, PCDHB7, PCSK9, PEDS1-UBE2V1, PELI1, PHOX2A, PLA2G2F, PLA2G4F, PLGLB2, POU3F1, PPEF1, PRB3, PRB4, PRG2, PRKACG, PRR30, PSD2, PTCHD4, RAB34, RAB3A, RAD51AP2, RBBP8NL, RCAN1, RCVRN, RGS4, RHOV, RIPPLY3, RNF151, RPE65, RPL36A, S100B, SAMD15, SGCZ, SHH, SLC14A1, SLC25A21, SLC25A47, SLC26A3, SLC36A2, SLC6A7, SLFN14, SMCO1, SMIM43, SMIM7, SNPH, SNW1, SPEF1, SPIB, SPOCK3, SSUH2, STK32A, SULT1B1, SULT1C4, SYBU, TAS2R7, TENM2, TENT5D, TERB2, TESPA1, TEX48, THEMIS, TKTL2, TM4SF1, TMEM114, TMEM121, TMEM225B, TPBGL, TRABD2B, TRIM31, TRIML2, TRPV5, TSPAN8, TULP2, TXNDC8, UNC45B, VCX, VGLL1, VWC2, WASF3, XAGE1A, ZMAT4, ZNF599, ZNF724, ZSCAN5C

Column: ZJOM_A_2561790_SM2824.xlsx-hs_6h_edgeR-Comparison_of_gene_expression_between_THP-1_cells_infected_with_P_gingivalis_cas7_and_WT_6h
Genes (258): ACADL, ACAN, ALDH1A1, ALPK2, AMELY, ANG, ANGPT1, ANKEF1, ANKRD60, AP1M2, APOH, APOL5, AQP2, ARF3, ATP8A2, ATRNL1, AWAT1, BDKRB1, BECN2, BLOC1S6, C10orf90, C16orf90, C1orf167, C22orf39, C5orf52, CABP4, CALB2, CAPN6, CCDC112, CCDC169-SOHLH2, CCDC178, CCDC179, CCDC24, CCN2, CD7, CD79A, CDKN1C, CEACAM20, CFHR1, CHRDL1, CHRFAM7A, CHRM2, CLDND2, CLEC12A, CNTN1, COMP, CRYAB, CRYBA4, CTAGE8, CTF1, CTRB2, CTSD, CYP17A1, CYP2C18, CYP3A4, DDX25, DLGAP3, DNAH3, DNAJC22, DPRX, DUS4L-BCAP29, EBF4, EDN2, EGLN1, EGR4, EMX1, EPYC, EQTN, EVPL, EVPLL, EXD1, FAM47E, FAM9C, FHL5, FITM1, FNDC11, FOXD3, FOXG1, FPGT-TNNI3K, FREM1, FRMPD3, FXYD1, GABRR1, GAD1, GAL3ST2, GAP43, GBX2, GDF6, GJA1, GLIS1, GLYATL1, GRM4, GSTT2B, GULP1, H2AC17, H2AC4, H3C3, HAPLN1, HAUS7, HBA2, HBB, HELZ2, HEPACAM, HEPH, HOXB7, HSD17B13, HSPA6, HTR1B, ID1, IGFBP5, IHH, IL1RAPL1, IRF7, ISG15, ITK, KANK4, KCNMB2, KCNQ2, KLRF1, LAG3, LAMA1, LRRC3C, LRRC55, LRRC74B, LRRIQ4, MAFA, MAGEA8, MBNL2, MCHR1, MEDAG, MIEN1, MISP3, MMP20, MOBP, MPPED1, MPPED2, MS4A8, MX1, MX2, MYBPC2, MYOM3, MYT1, NEK5, NEU4, NGB, NKAIN1, NLRP7, NPIPA3, NR4A1, NYNRIN, OAS2, OASL, OOSP3, OR4E2, OR5K2, OSM, P2RY10, P3H3, PADI1, PAK3, PAOX, PARD6A, PCSK4, PDCD1, PDCL2, PDYN, PGA5, PGF, PI16, PLA2G2E, PREX2, PRKACG, PRSS16, PTCD1, PTPN20, PTPN5, PTPRN, PURG, RAMP2, RASD2, RBM11, RFPL3, RIMBP3B, RPL39, RS1, RSPH10B2, S1PR5, SACK1C, SAMD11, SCGB3A1, SCML4, SDK2, SEZ6L, SGCA, SHD, SHISA6, SIGLEC1, SLC25A32, SLC39A12, SLC4A3, SLC6A11, SLC6A14, SLC6A17, SLC6A3, SMIM32, SMIM33, SMIM7, SNPH, SORCS3, SOX18, SOX3, SP6, SPACA7, SPATA22, SPINK7, SPMIP10, SSMEM1, SSTR4, SUN5, SYCE1, SYCE3, TAL2, TAMALIN, TC2N, TCF24, TDRD5, TEX46, TGM6, THBS1, TINAG, TM6SF2, TMEM132E, TMEM89, TMPRSS15, TMPRSS3, TMPRSS6, TTLL6, UGT3A1, UNC45B, UPK3A, USP18, VEGFA, VHLL, VMO1, VSTM2B, VSX2, WDR17, WFS1, WNT1, XCL2, ZDHHC19, ZG16B, ZIK1, ZNF300, ZNF415, ZNF626, ZNF679, ZSCAN31

Column: ZJOM_A_2561790_SM2824.xlsx-hs_6h_edgeR-Unnamed_1
Genes (259): ACADL, ACAN, ALDH1A1, ALPK2, AMELY, ANG, ANGPT1, ANKEF1, ANKRD60, AP1M2, APOH, APOL5, AQP2, ARF3, ATP8A2, ATRNL1, AWAT1, BDKRB1, BECN2, BLOC1S6, C10orf90, C16orf90, C1orf167, C22orf39, C5orf52, CABP4, CALB2, CAPN6, CCDC112, CCDC169-SOHLH2, CCDC178, CCDC179, CCDC24, CCN2, CD7, CD79A, CDKN1C, CEACAM20, CFHR1, CHRDL1, CHRFAM7A, CHRM2, CLDND2, CLEC12A, CNTN1, COMP, CRYAB, CRYBA4, CTAGE8, CTF1, CTRB2, CTSD, CYP17A1, CYP2C18, CYP3A4, DDX25, DLGAP3, DNAH3, DNAJC22, DPRX, DUS4L-BCAP29, EBF4, EDN2, EGLN1, EGR4, EMX1, EPYC, EQTN, EVPL, EVPLL, EXD1, FAM174C, FAM47E, FAM9C, FHL5, FITM1, FNDC11, FOXD3, FOXG1, FPGT-TNNI3K, FREM1, FRMPD3, FXYD1, GABRR1, GAD1, GAL3ST2, GAP43, GBX2, GDF6, GJA1, GLIS1, GLYATL1, GRM4, GSTT2B, GULP1, H2AC17, H2AC4, H3C3, HAPLN1, HAUS7, HBA2, HBB, HELZ2, HEPACAM, HEPH, HOXB7, HSD17B13, HSPA6, HTR1B, ID1, IGFBP5, IHH, IL1RAPL1, IRF7, ISG15, ITK, KANK4, KCNMB2, KCNQ2, KLRF1, LAG3, LAMA1, LRRC3C, LRRC55, LRRC74B, LRRIQ4, MAFA, MAGEA8, MBNL2, MCHR1, MEDAG, MIEN1, MISP3, MMP20, MOBP, MPPED1, MPPED2, MS4A8, MX1, MX2, MYBPC2, MYOM3, MYT1, NEK5, NEU4, NGB, NKAIN1, NLRP7, NPIPA3, NR4A1, NYNRIN, OAS2, OASL, OOSP3, OR4E2, OR5K2, OSM, P2RY10, P3H3, PADI1, PAK3, PAOX, PARD6A, PCSK4, PDCD1, PDCL2, PDYN, PGA5, PGF, PI16, PLA2G2E, PREX2, PRKACG, PRSS16, PTCD1, PTPN20, PTPN5, PTPRN, PURG, RAMP2, RASD2, RBM11, RFPL3, RIMBP3B, RPL39, RS1, RSPH10B2, S1PR5, SACK1C, SAMD11, SCGB3A1, SCML4, SDK2, SEZ6L, SGCA, SHD, SHISA6, SIGLEC1, SLC25A32, SLC39A12, SLC4A3, SLC6A11, SLC6A14, SLC6A17, SLC6A3, SMIM32, SMIM33, SMIM7, SNPH, SORCS3, SOX18, SOX3, SP6, SPACA7, SPATA22, SPINK7, SPMIP10, SSMEM1, SSTR4, SUN5, SYCE1, SYCE3, TAL2, TAMALIN, TC2N, TCF24, TDRD5, TEX46, TGM6, THBS1, TINAG, TM6SF2, TMEM132E, TMEM89, TMPRSS15, TMPRSS3, TMPRSS6, TTLL6, UGT3A1, UNC45B, UPK3A, USP18, VEGFA, VHLL, VMO1, VSTM2B, VSX2, WDR17, WFS1, WNT1, XCL2, ZDHHC19, ZG16B, ZIK1, ZNF300, ZNF415, ZNF626, ZNF679, ZSCAN31
